Paper: PMC3155527
Source: Rummagene, which extracts columns of genes from supplementary tables. Genes are given as human symbols even where the study used another organism, and not in the table's order.

Column: pone.0022147.s002.xls-DC_Line_BH1_FC1_5-HGNC_Approved
Caption: two lines (BH 1%, FC>1.5) in at least one of the three time points (**Table S2**)  List of the differentially-expressed genes between resistant and susceptible lines at 0, 3 and 8 hrs by ANOVA of microarray data (FC>1.5, BH1%). (XLS)  Click here for additional data file
Genes (184): CDKN1C, CCNDBP1, RPL22L1, NUCB1, CBY1, SGCE, RMND5B, EPB41L4A, CTNNBIP1, C1QB, HTR6, CCDC125, GGTA1, TOE1, HSPA2, EIF3C, PALLD, SLC16A3, TMEM87B, GJB2, MAGI3, ADORA3, CTSF, RAB31, TNC, MANBA, PRND, SERPINB6, APRT, SERINC3, ICAM3, WNT2B, TF, ZFYVE26, PDRG1, B4GALT3, KANK1, NPPC, MYD88, MFSD2A, FBP1, TRIM2, ETV1, CREG1, MPZL1, TRAF4, CLDN5, GPR108, IDO1, SSRP1, FNBP1, CD300A, TINF2, GPNMB, TRIM45, DECR1, QSOX1, HES1, CD247, CITED2, TBC1D4, ARID1B, THOC7, FKBP14, ZNF532, TAGLN3, LTF, DAAM1, CYSTM1, PLBD1, RPL35, ACAD9, P4HA2, NCF1, TM4SF1, YTHDF2, CHST15, GRN, SIGLEC8, AP1M2, TXNIP, ELF3, WIPI1, FAM241B, RTL6, GM2A, KCTD1, PLIN3, E2F2, LDLRAD3, ADA2, SLC25A19, SIRAL2, OR4X1, CYP2J2, CLDN4, NUDT15, STAR, C1orf54, STAMBP, MMP12, EGR1, CMBL, EFEMP2, CRABP1, TRIM39, NEXN, SND1, PAIP2B, DERL1, PNPLA8, ADAMTS2, PIK3IP1, UQCRQ, FAM162A, OLFML3, IL1RAP, PPIP5K1, CYP27A1, RASGRP1, ABI2, MYC, SCAMP2, ABHD16A, MAPRE1, POSTN, RBFOX2, NOL4L, GLRX, HOOK1, TRAF3IP2, SINHCAF, FN1, DLGAP5, IQCB1, CD109, MXRA7, C4BPA, RNASET2, ICAM1, S100B, VAV1, IER5, CLCN4, BCAT1, BCL2A1, NREP, NAGA, TST, STK39, RPN2, PXDN, MMP9, IL12RB1, BCKDHB, LILRB4, INO80B, C1QTNF6, IRF4, GASK1B, GPM6B, SORL1, RUNDC3B, MTG1, PRG3, TRAF7, LCP1, FAM107B, NKG7, AZI2, STX6, GSTM3, CDCA7, LPAR1, ZNF25, CDH3, PTDSS2, LAMA3, NSMAF, IKBIP, DIPK1A, LHFPL6, ZNF813, BIN2

Column: pone.0022147.s003.xls-T0-HGNC_Approved
Caption: genes were differentially expressed between the lines at each of the three time points (**Table S3**)  List of the differentially-expressed genes between the two lines by Volcano plot analysis (FC>1.5) at 0, 3 and 8 h independently. (XLS)  Click here for additional data file
Genes (141): QSOX1, FAM241B, KCNMB3, PPP1R3C, RRAS2, NREP, NUCB1, ABHD4, HOOK1, COX7A1, BTK, LMBRD1, MTSS1, HBP1, NPM3, PPFIA1, JAK1, TMEM126B, TMEM170A, RCSD1, CHURC1, FUNDC1, RTP4, ELF2, PHACTR4, PRPF4, COX16, INO80B, GPR108, ITFG1, RPL22L1, CDC42EP5, CITED2, TSTD2, NAGA, LCAT, TUBGCP3, RALB, ITGAM, MYD88, HMGN3, KCTD12, BCKDHB, VAV1, DAAM1, COPZ1, PLAAT3, RASGRP1, AP1M2, RNF19B, CYSTM1, OLFML3, STAMBP, NHP2, CNOT6L, TOE1, UQCRQ, CMTR2, SCARB2, FAM162A, PDCD4, CEP57, C3, CCDC34, ABI1, NDUFB9, RDH11, LPP, EGR1, SGCE, CAMKK2, CKS2, TST, TMEM87B, TXNIP, GPM6B, TMEM45A, PALLD, RPS15A, KLF10, RIT1, PLBD1, STX6, TPST2, GJB2, GLRX, CTHRC1, THOC7, CAPZB, MRPL30, TRIM39, MTG1, PNN, APRT, SUOX, HSPA2, ALPL, PHC3, CCN2, MSN, ADORA3, ZNF25, ANKZF1, COL1A2, CMBL, ACTR2, IL6, PPIL3, ACTN1, EIF4H, PDRG1, EIF3C, SPC25, PSEN1, SLC38A2, DLGAP5, ADA2, MRPL28, SEPHS2, POSTN, RAB5A, C5orf15, ZFYVE26, TM4SF1, ATXN3, SERINC3, MYL2, PAIP2B, BCL2A1, C1orf54, LCP1, TRIM2, BIN2, CRABP1, SCAMP2, NPPC, ZNF93, TRAF3IP2, H2BC21, ORC5, URM1

Column: pone.0022147.s003.xls-T3-HGNC_Approved
Genes (95): ACAD9, MCM5, HIF1A, IDO1, SIGLEC8, KCTD1, STAR, ANKS4B, GPM6B, CLDN1, SLC39A11, EHD2, ITFG1, TGFBR2, KANK1, NUDT15, PIGO, UQCRQ, QSOX1, F11R, CBY1, CREG1, BAG3, CCNL2, MYC, TRIM39, OLFML3, SCAMP2, CMTR1, FURIN, ITGB7, TINF2, CRABP1, PRND, DNAJB2, MMP9, HLA-DMB, CEBPD, FN1, NEXN, EIF3C, RAB7B, LCP1, GMEB1, TMEM87B, CTSF, PAIP2B, UBQLN2, ADA2, PDRG1, SSRP1, SLC25A19, EFEMP2, NCF1, ALOX5, PTBP3, SGCE, ABI2, STK39, STAMBP, GASK1B, NPPC, LAMA3, DGKA, GJB2, TTF1, MYD88, POLDIP3, TRIM2, ICE1, GLRX, SMARCD2, SERPINB6, ATXN3, CTDNEP1, E2F2, CYP27A1, RASGRP1, CTNNBIP1, IER5, NAGA, LAT, POLR1B, OR4X1, MAPRE1, DEPDC5, MXRA7, TSPAN14, NSMAF, VAV1, NCLN, AP1M2, TRAF7, RMND5B, CLMP

Column: pone.0022147.s003.xls-T8-HGNC_Approved
Genes (152): TBC1D4, P2RX4, ASAH1, PLSCR4, CD52, CDH3, CD109, TMEM87B, FBP1, GJB2, SYTL2, NGFR, CREG1, BIN1, CLIC4, RASGRP1, SINHCAF, PPFIBP1, FKBP14, IL12RB1, GASK1B, SPATA13, IDO1, UBA5, UPB1, MAPRE1, CD59, TBC1D10C, C15orf62, CYFIP2, WSB1, LAMP1, OLFML3, SLC38A9, CDC42EP3, GSTM3, KCTD12, HAO1, GGTA1, PAIP2B, NOL4L, WNT2B, RUNDC3B, TOX, BCAP31, C1QA, RNASET2, NUDT15, CYP24A1, BLVRA, OSTM1, NFE2L2, FKBP7, SFRP2, S100B, STK39, FKBP1A, ADAMTS2, RCN1, CDKN1C, EPS8, CMBL, QSOX1, ZNF652, ADGRG1, TNFRSF12A, ACSL3, LXN, BAZ2A, AIF1, QDPR, WIPI1, DSTN, CALCOCO2, HEY1, DIAPH3, ZNF148, KATNB1, IL6, NPPC, TRIM45, CCND2, CBY1, HSPA13, MSR1, ADCY4, EPB41L4A, C4BPA, SAT1, LRRC1, ATXN3, SEC11C, LPCAT1, ELF3, ARID1B, SLC5A8, FNBP1, FAM107B, C1QC, KDR, UQCRQ, LDLRAD3, XBP1, C1QB, SGCE, CCDC125, PTDSS2, DECR1, SEC24C, AVPI1, MXRA7, OTULINL, TAGLN3, SERP1, IRF4, TRIM62, TMEM209, PLIN3, WDR1, CYP27A1, AGAP1, P4HA2, ALG9, FXYD6, PYROXD1, ETV1, BET1L, RNF13, LIPA, B4GALNT1, ARMCX3, PEBP1, FAM162A, CCL22, ZNF362, LHX3, CD247, SORL1, MPZL1, LPAR1, TF, HDGF, C2CD3, PIGK, NAGA, CD2, MTG1, HOOK1, MAGED1, TIMP2, GPD2, BCAT1

Column: pone.0022147.s001.xls-DC_Infection_BH1_FC2-HGNC_Approved
Caption: T0, T8 vs T0 and T8 vs T3, a total number of 419 genes (**Table S1**)  List of the differentially expressed genes in the time course identified by ANOVA of microarray data (FC>2, BH1%, n = 419) at 0, 3 and 8 hrs. (XLS)  Click here for additional data file
Genes (393): PIGR, CXCR5, GFPT1, GMNN, GJB2, ROBO4, MX2, HR, RTF1, GADD45B, GFAP, SULF2, RPL26, OGDH, NFIA, FAS, RELB, STARD7, HMGCR, PARVG, TNF, TNFRSF18, EDN1, REL, ADM, CREM, ZC3HAV1, DUSP7, NAGPA, SLC44A2, DAB2, POU2AF3, CKB, CD59, TBC1D9, RPS6, SCARF2, EEIG2, ARV1, ADCY6, EGR1, OGT, GNA13, CDH1, ARHGAP4, DHRS3, NEIL2, DKK3, BCL11A, TMEM181, TAGLN, KRTAP2-4, LY6G6F, ZNF263, NPC1, UBE2E1, KLF4, OPRM1, NFKBIE, MAPRE1, DMP1, SGMS2, TNK2, FOS, PRLH, CRTC2, APOA1, PTDSS2, FKBP10, ELF3, IRF1, ALOX5, DPYSL2, ADGRG1, FERMT2, SLC5A8, RTP4, TLR7, STX1B, IL6, CYP26B1, MAST3, IDO1, IL10RA, PDZD11, SCAPER, HSPA6, DCTN4, FGF1, SRSF5, PTGFRN, CHST3, IRAK2, LMO7, HSPB8, ZCCHC2, ALCAM, TRD, CLCN2, NFKBIZ, PPTC7, TENT5A, NRP2, CTLA4, TRIM34, RPS24, EDNRB, BIRC3, H1-10, GPD2, IL12RB1, IFI44, CAV1, PDXP, CDCA7, MRC2, ST3GAL6, PAK1, XAF1, RAC1, SOCS3, SLC37A1, GIMAP5, CD163L1, RGMB, REG3A, FADS1, DUSP5, SLC29A2, S100B, BLNK, TBC1D2B, RPS14, IL15, ADAM19, FAM78A, IL10, AFF4, TNIP1, CD248, IL12B, MAP2K6, CCR10, CCN2, TIFA, TESPA1, THRAP3, HSPA1A, TAF1C, DYRK1B, HMOX1, GEM, CSF2, RABGEF1, TNXB, HSD11B1, MVD, MFNG, GJA4, TBC1D10C, GALR3, FLT1, C19orf33, TEAD3, CSF1, PLA2G5, TM4SF1, MYL11, TMT1A, ATP6V0E2, KLF13, TRIM2, PPP1R3C, RASGEF1A, ARL5B, CD200, SLAMF1, NPY, LHFPL6, SHISA4, TYK2, ENPEP, PRSS23, NTN1, ST3GAL4, CXCL10, PXN, PAPSS2, CDC42EP1, WWTR1, SFRP2, PCBP4, FYRD1, RMI2, NUP98, ACTN3, ANGPT4, NT5E, PAOX, CCR3, CCL22, NDUFS8, PTGER1, ABCA1, F3, SOAT1, RSRP1, MFSD2A, LMF2, EPOR, LAT, INSIG1, TESK1, COPB2, PLK3, GPR158, TMEM143, EIF3C, BCL2A1, IFRD1, MAP4K1, PDPN, ATP2A3, PIK3R1, RNF113A, CNNM2, CES2, PHACTR1, HSD3B7, POLB, PER3, ST6GALNAC6, ARHGDIB, INF2, PTGER3, PRMT2IP, CNR2, POLD2, PTGS2, NAPRT, CYB561, ACVRL1, MAP3K6, ALAS1, AMBP, KANK2, RPS27A, CCN1, DTX1, CHST15, IL4I1, DLL4, STAT5A, DYNC2I2, SIPA1, INPP5B, PALMD, HNF1B, JUN, TRIM45, NRK, TMEM87A, LIMS1, NAB2, TRAF3IP3, ST6GAL1, RHOH, TRPV6, PDZK1IP1, B4GALNT1, NPPC, HMGA1, TLNRD1, CYTH1, NBEAL2, TNFAIP3, CDT1, MXRA8, LIN37, AP5S1, ADGRL2, SMARCA2, NOS2, SLCO4A1, HRH2, MARCKSL1, JAG1, CXCL16, NAMPT, GSTA1, TBC1D4, CSF3, PFN1, OAS1, MAF, SLC38A9, IRF4, APCDD1, CD40, TSPAN13, FSCN1, STIM2, GRIA3, PDGFB, CSN2, NFAT5, ITGB4, GUCD1, NABP1, SLC49A3, TMEM140, VMP1, TMEM219, HAUS5, TMEM123, MLLT1, EIF2B1, LYZ, ICAM1, GPC1, EPAS1, NREP, FCGBP, PLA2G2A, IGL, NR4A1, UPB1, NFKB2, SDC4, TNFSF11, BATF3, EHHADH, NDOR1, TMEM236, ARL13B, CREB3L2, PDGFA, ZC3H12C, RPS27L, C1orf116, ACAP3, SNAI1, ST6GALNAC2, FNIP2, HSPH1, ANO8, MYL9, PBX1, COL1A1, THBD, SLC11A2, PIGX, MAGEF1, ZMIZ2, ATF3, LPAR6, MCU, CLASP1, GUCY1B1, CRABP2, MDFI, PLXNA1, PPP1R15A, CDIN1, ADORA3, EGR3, LANCL1, CDKN1C, RPL23A, COX20, PTGFR, SLC31A2, CASP3, CD83, NUDT9, CHAC1, SCFD1, PLCB2, CLDN1, PRNP, NID2, FGF18, FLNB, CYP24A1, NRG1, MYBL2, STING1, MSH2, CCR7, BCL2L11, IL2RA, ZBTB33, HPX

Column: pone.0022147.s004.xls-Feuil1-Gene
Caption: primer dimers and efficiency before use. Primers used in RT-qPCR experiments are listed in **Table S4**  List of primer sequences used in RT-qPCR. (XLS)  Click here for additional data file
Genes (36): IL6, TNC, CASP3, TLR4, MT1E, SRSF5, IL12B, EDNRB, TRIM2, SYTL2, CDH1, POSTN, HPRT1, IDO1, CCN2, CCR3, SERPINE1, CDH3, CSF3, TNFRSF18, OLFML3, SSRP1, IL15, TLR6, CSF2, TLR2, GAPDH, SULF2, MMP12, IL10, PRG3, CSF1, FGF18, CLDN5, MLLT1, MYD88
